Paper: PMC10826272
Source: Rummagene, which extracts columns of genes from supplementary tables. Genes are given as human symbols even where the study used another organism, and not in the table's order.

Column: 12886_2024_Article_3314.nxml-Table_2-Gene_name
Genes (7): ANXA10, CDH5, DGCR2, FUT2, LGSN, LOX, TMEM9B

Column: 12886_2024_3314_MOESM1_ESM.xlsx-5_GLA_Reactive_antigens_70xMAD-Unnamed_4; 12886_2024_3314_MOESM1_ESM.xlsx-5_GLA_Reactive_antigens_70xMAD-Unnamed_6; 12886_2024_3314_MOESM1_ESM.xlsx-5_GLA_Reactive_antigens_70xMAD-Unnamed_8
Genes (55): ADK, AJM1, ANKRD6, ANXA10, CCDC134, CCDC47, CCDC83, CCDC85B, CCNI2, CDH5, CHIT1, CLTCL1, CRISPLD2, DBNDD1, DGCR2, EPM2A, FHIP1A, FUT2, GLI3, GPATCH8, GRK7, IQSEC1, IRAK4, KIAA1191, KLF12, LAMA1, LRATD2, MDM2, ME1, MGAT5, MSANTD4, OGFOD3, PCDHB6, PFKFB1, POLE2, RASSF7, RHBDD2, RMDN3, RNF113A, RPLP2, RSKR, SCG2, SCG5, SCOC, SHTN1, SIM2, SOS1, TBC1D9B, TET3, TOB2, TRIB2, UBE2O, VAV2, ZFP42, ZNF24
